Gene lists read by software from the paper's tables and supplementary files (Rummagene). Names were converted to human gene symbols, whatever the organism studied; row order is not kept.

Genes (55): ADGRG1, ALDH5A1, ALS2, AP3B2, AP4M1, ASPA, ATP6V1A, DCX, DPM1, FBXL4, FOXG1, GABRB1, GAMT, GAN, GLB1, GPT, HACE1, HEXA, HSD17B4, KCNMA1, KCNT1, KIAA0586, LAMA1, LAMA2, LAMB1, MECP2, MTHFR, MYO5A, MYOT, OCLN, PC, PDHX, PIGG, PIGN, PLA2G6, RAPSN, RHOBTB2, SCN1A, SCN9A, SEPSECS, SLC13A5, SLC6A5, SNX14, SPEG, SPR, ST3GAL5, SUCLG1, SUOX, SURF1, TDP2, TMEM237, TRAPPC9, TREX1, WDR45, WWOX
Column: fped-09-734946.nxml--Unnamed_1

Paper: PMC8446451
